Paper: PMC12859514
Gene lists read by software from the paper's tables and supplementary files (Rummagene). Names were converted to human gene symbols, whatever the organism studied; row order is not kept.

Column: mmc1.docx-0-Gene
Genes (10): AR CDK2 CDKN1A CDKN2B DDX4 DMRT1 FSHR GAPDH PCNA WT1
